Paper: PMC10799704
Source: Rummagene, which extracts columns of genes from supplementary tables. Genes are given as human symbols even where the study used another organism, and not in the table's order.

Column: BMRI2024-2052766.nxml-Table_5-Gene
Genes (7): AHNAK2, HLA-DRB1, DNAH10, VPS13B, KIR2DS4, KMT2C, CFAP74
